Paper: PMC12668310
Source: Rummagene, which extracts columns of genes from supplementary tables. Genes are given as human symbols even where the study used another organism, and not in the table's order.

Column: ANIE-64-e202510941-s003.pdf-2-Enzyme
Genes (11): OTUD1, SENP1, USP32, USP7, USP8, UCHL5, USP30, UCHL3, USP24, OTUB2, USP16
